Gene lists read by software from the paper's tables and supplementary files (Rummagene). Names were converted to human gene symbols, whatever the organism studied; row order is not kept.

Genes (36): BTRC CCND1 CDK4 CHUK DUSP1 EBF1 EGR1 EP300 F3 FOS FOSL2 HDAC1 IL1A JUN JUNB MAPK1 MAPK10 MAPK8 MMP1 MYD88 NFKB1 NFKBIA PELI1 PIK3R2 PLAU PSMB1 PSMB6 PTEN PTPN11 RBX1 RIPK3 SELP SELPLG SMAD3 TICAM1 VEGFA
Column: oncotarget-06-37600-s007.xlsx-Sheet1-Unnamed_1
Caption: miRNA regulations tended to be predicted with high-confidence, some even identified as experimentally validated (**Supplementary Table 7**)

Paper: PMC4741951
